Paper: PMC10183605
Gene lists read by software from the paper's tables and supplementary files (Rummagene). Names were converted to human gene symbols, whatever the organism studied; row order is not kept.

Column: Table_2.xlsx-Sheet1-Unnamed_0
Caption: Click here for additional data file
Genes (13): ADRB2, ATP6V0D2, AZU1, CTSF, CTSG, DNASE2B, IFI30, LAMP3, LRP2, MYO7A, NEU4, SLC11A1, TYR
